Paper: PMC12789062
Gene lists read by software from the paper's tables and supplementary files (Rummagene). Names were converted to human gene symbols, whatever the organism studied; row order is not kept.

Column: 41419_2025_8237_MOESM2_ESM.pdf-0-Unnamed_0
Genes (28): CTCFL CDX2 CENPB ALX3 CEBPE BARHL2 BCL6B CEBPG BATF3 ATF7 BSX ATF4 BHLHE22 BACH2 BHLHE41 BARX1 CEBPD BHLHE40 ASCL1 CDX1 CEBPA CREB3 CREB3L1 CREB1 CEBPB CLOCK CTCF BHLHE23

Column: 41419_2025_8237_MOESM2_ESM.pdf-1-CUX2
Genes (38): EN1 EMX1 EOMES ERG DBP ELK4 ESRRB ESR1 ETS1 EN2 E2F1 DUX4 ESX1 E2F6 EHF DLX6 ELK1 E2F7 DUXA ELF3 E2F4 ELF1 ELF5 EGR2 ESR2 E2F3 ELF4 DMRT3 E2F8 EGR4 ERF EGR1 E2F2 EBF1 ELK3 EGR3 EMX2 ETV1

Column: 41419_2025_8237_MOESM2_ESM.pdf-2-ETV3
Genes (28): FOXC1 FOXG1 FOXK2 FEV FOXD1 FOXL1 FOSL2 ETV5 FOXK1 ETV6 FOXI1 EVX1 EVX2 FLI1 FOXA1 FOXF2 ETV4 FOXH1 FOXO4 FOXO3 FOXD2 FIGLA FOXB1 FOSL1 FOXC2 FOS FOXO6 FOXP1

Column: 41419_2025_8237_MOESM2_ESM.pdf-3-FOXP3
Genes (36): GSX2 GBX1 HIF1A HNF1B HINFP GSC HES5 GATA5 HOXA13 GSC2 HEY2 GATA3 HLTF HIC2 HLF HEY1 GSX1 GBX2 HES7 GCM1 GLIS1 HNF1A HNF4G GMEB2 GRHL2 GLIS3 HOXA2 HESX1 GLIS2 GATA6 HMBOX1 GLI2 HOXA10 GRHL1 GCM2 GATA2

Column: 41419_2025_8237_MOESM2_ESM.pdf-4-HOXB13
Genes (28): IRF1 IRF2 HSF2 HOXC12 HOXB3 IRF7 HSF1 HSF4 HOXB2 HOXC13 JUN HOXD11 IRF9 IRF4 HOXC11 IRF3 IRF8 JUND HOXD13 IRF5 HOXC10 INSM1 ID4 HOXD12 JUNB ISX ISL2 JDP2

Column: 41419_2025_8237_MOESM2_ESM.pdf-5-KLF13
Genes (41): LMX1B MAFF KLF9 LEF1 MYB MEF2B KLF14 LBX2 MEIS1 KLF16 MEIS2 MNT MEOX1 LBX1 MEF2A MSX1 LIN54 MEOX2 MAFG LMX1A MGA MYBL1 MEF2C MTF1 LHX2 MIXL1 MEIS3 MEF2D MITF KLF5 MAX LHX6 MLXIPL MNX1 MAFK LHX9 MSX2 MSC MXI1 KLF4 MLX

Column: 41419_2025_8237_MOESM2_ESM.pdf-6-MYC
Genes (36): NEUROD1 NFYB NKX6-2 NFATC2 NRF1 NRL NFATC1 NR2F2 NFAT5 NFYA NFIA NR3C2 NKX3-2 NR1H4 NFATC3 NR4A2 NOTO NKX2-3 NFKB2 NFIC NR2F1 MYF6 NFIL3 NFE2 NKX6-1 NEUROG2 NR2C2 MZF1 NKX2-8 NFIX NHLH1 NR4A1 MYCN NFKB1 NEUROD2 NR3C1

Column: 41419_2025_8237_MOESM2_ESM.pdf-7-Nkx2-5_var_2
Genes (39): PLAG1 PKNOX2 ONECUT2 PBX1 OLIG2 POU3F3 OLIG1 POU4F1 ONECUT3 PAX7 OTX2 OLIG3 PRDM1 POU4F3 POU1F1 OTX1 PHOX2A PITX3 PDX1 POU5F1B POU3F1 PAX1 PBX2 POU2F1 POU2F2 POU6F2 POU3F4 POU4F2 POU5F1 PKNOX1 PAX3 PBX3 ONECUT1 PAX4 POU3F2 PAX9 PAX5 PPARG POU6F1

Column: 41419_2025_8237_MOESM2_ESM.pdf-8-PROX1
Genes (28): RFX5 SCRT1 RHOXF1 SHOX RXRG PRRX1 RAX2 RELB RORA RUNX3 RAX REL RELA RREB1 REST RARA SIX2 RORB RXRB RFX4 RFX3 RUNX2 RORC RFX2 SIX1 SCRT2 RUNX1 RBPJ

Column: 41419_2025_8237_MOESM2_ESM.pdf-9-SNAI2
Genes (31): TBX19 SP3 SOX10 TBX1 SREBF1 TBX20 SP4 TBX21 SOX8 SRF SOX9 SRY TBR1 SPDEF SP2 SOX21 TBX2 STAT1 SP1 SPIC STAT3 SP8 TBX15 SPIB TBXT SPI1 SOX15 SOX4 SREBF2 TBP SOX13

Column: 41419_2025_8237_MOESM2_ESM.pdf-10-TBX5
Genes (38): TEAD3 TEF TFAP2B TCF7L1 XBP1 TFEB TEAD2 TP63 TFCP2 USF1 UNCX TWIST1 TFDP1 TCF3 ZBED1 YY2 VENTX VDR TCF7L2 TEAD4 VSX2 TP73 TFAP2A TGIF2 TFAP2C VSX1 TFAP4 TFE3 YY1 TP53 VAX2 USF2 VAX1 TCF4 TFEC TGIF1 THAP1 TEAD1

Column: 41419_2025_8237_MOESM2_ESM.pdf-11-ZBTB33
Genes (16): ZNF24 ZNF740 ZNF263 ZNF282 ZIC1 ZBTB7A ZEB1 ZIC3 ZSCAN4 ZNF410 ZBTB7C ZNF384 ZBTB7B ZIC4 ZNF354C ZNF143
